Paper: PMC5110524
Gene lists read by software from the paper's tables and supplementary files (Rummagene). Names were converted to human gene symbols, whatever the organism studied; row order is not kept.

Column: fphar-07-00437.nxml--Gene; fphar-07-00437.nxml--UGT_genes
Caption: Table **3**  Correlation (Pearson’s correlation) between gene expression of UGT and both pregnane X receptor (PXR) and estrogen receptor (ESR1) among children liversUGT1A1UGT1A3UGT1A4UGT1A5UGT1A6UGT1A9UGT2B4UGT2B7UGT2B10UGT2B15UGT2B17
Genes (11): UGT1A3 UGT2B10 UGT1A9 UGT1A5 UGT2B7 UGT2B17 UGT1A1 UGT1A4 UGT2B15 UGT1A6 UGT2B4
